Paper: PMC11654773
Gene lists read by software from the paper's tables and supplementary files (Rummagene). Names were converted to human gene symbols, whatever the organism studied; row order is not kept.

Column: tvst-13-12-28.nxml-Table_1-Gene_Target
Genes (20): ABCA4 CEP290 CLN5 CNGA1 CNGA3 CNGB3 GUCY2D LCA5 MT-ND4 MYO7A PDE6A PDE6B PRPF31 RHO RLBP1 RPE65 RPGR RS1 TPP1 USH2A
